Paper: PMC2990504
Gene lists read by software from the paper's tables and supplementary files (Rummagene). Names were converted to human gene symbols, whatever the organism studied; row order is not kept.

Column: 10142_2010_175_MOESM3_ESM.doc-0-Gene_symbol
Caption: be assigned to 80 out of the 84 genes, 49 up-regulated in PM and **3**  Genes up-regulated in flexor digitorum (DOC 70 kb)
Genes (29): ACTB, CA3, CLU, COL1A1, COL1A2, COL3A1, CREG1, CRYAB, CSRP3, DCN, EEF1A1, EIF2AK1, FABP3, FHL1, INO80B, KLHL41, LDHB, MSN, MUSTN1, MYL2, MYL6, PPP1R14A, RPLP0, SERINC2, SPARC, TNNT1, TPT1, UBA52, VIM
